Gene lists read by software from the paper's tables and supplementary files (Rummagene). Names were converted to human gene symbols, whatever the organism studied; row order is not kept.

Genes (2384): A4GALT, AAGAB, AAK1, AAR2, AATF, ABCA5, ABCB1, ABCB4, ABCC1, ABCE1, ABHD12, ABHD2, ABHD3, ABHD4, ABHD5, ABI1, ABLIM2, ABRA, ABTB2, ACKR1, ACLY, ACOT7, ACOT9, ACP2, ACSBG1, ACSL3, ACSL4, ACSS3, ACTC1, ACTG2, ACTN1, ACTN2, ACTN4, ACTR1A, ACTR2, ACTR3, ACTR3B, ACVR1C, ADAM15, ADAM17, ADAMTS1, ADAMTS19, ADAMTS2, ADAMTS4, ADAMTS5, ADAMTS8, ADAMTSL5, ADCY4, ADGRE5, ADGRG3, ADGRL4, ADIPOQ, ADM, ADO, ADORA1, ADPRHL1, ADRM1, ADSS2, AEN, AFF4, AGFG1, AGO2, AGTRAP, AHSA1, AIRIM, AK4, AK6, AKAP12, AKIRIN1, AKIRIN2, AKR1B15, AKR1C1, AKT3, ALDH1A3, ALDH1B1, ALDH4A1, ALG2, ALG3, ALG8, ALKBH2, ALKBH8, ALOX5, ALPK3, ALYREF, AMD1, AMMECR1L, AMOTL1, AMPD2, AMPD3, ANAPC7, ANGPT2, ANGPTL1, ANGPTL2, ANGPTL4, ANKRD1, ANKRD10, ANKRD13B, ANKRD17, ANKRD2, ANKRD28, ANKRD37, ANKRD52, ANKRD54, ANKRD9, ANXA1, ANXA11, ANXA2, ANXA3, ANXA4, ANXA5, AOPEP, AP1S2, AP4S1, AP5M1, APBB1IP, APEX1, APOL2, APOLD1, AQP3, AQP9, ARAP2, ARB2A, ARC, ARF1, ARF4, ARF6, ARFGAP2, ARFGAP3, ARHGAP1, ARHGAP10, ARHGAP17, ARHGAP20, ARHGAP23, ARHGAP24, ARHGDIA, ARID5A, ARID5B, ARK2N, ARL14EP, ARL5A, ARL5B, ARL6IP5, ARL8B, ARMC7, ARMC8, ARMCX1, ARMCX2, ARMCX3, ARMCX6, ARPC4, ARPC5L, ARPP19, ARRDC3, ARRDC4, ARSB, ARVCF, ASAP1, ASB5, ASCC3, ATAD3B, ATAD3C, ATF1, ATF3, ATF6, ATG12, ATG3, ATG4A, ATG4B, ATOH8, ATOSB, ATP11B, ATP11C, ATP13A3, ATP1A1, ATP1B1, ATP1B3, ATP2B1, ATP6V0A2, ATP6V0B, ATP6V0C, ATP6V1F, ATP7A, ATP9A, ATR, ATXN10, ATXN1L, AUTS2, AXIN1, AXL, AZIN1, B3GAT3, B3GNT5, B4GALT1, B4GALT3, B4GALT5, BACE2, BACH1, BACH2, BAG1, BAG3, BAG5, BATF3, BAZ1A, BBS5, BCAP29, BCAR1, BCAR3, BCCIP, BCL3, BCL7B, BCL7C, BCL9, BCO2, BDKRB2, BEGAIN, BEND3, BEST3, BHLHE40, BIN3, BLMH, BLOC1S2, BLOC1S4, BLOC1S6, BLTP3B, BMAL1, BMP1, BMP2K, BMPR1A, BMPR2, BMS1, BOK, BOP1, BPNT2, BRD2, BRD4, BRI3, BRIX1, BTD, BTF3L4, BTG2, BTG3, BYSL, BZW1, C10orf67, C11orf24, C11orf58, C11orf68, C11orf96, C14orf119, C14orf132, C17orf58, C19orf53, C1QBP, C1orf198, C1orf21, C2CD4A, C2orf69, C3orf52, C4orf54, C5orf24, C6orf89, C8orf33, CA13, CAAP1, CACHD1, CALHM2, CALU, CAMK2D, CAPN15, CAPN2, CARNMT1, CARS1, CASP3, CASP7, CAST, CAVIN1, CBARP, CBFB, CBLB, CBX3, CCDC117, CCDC136, CCDC197, CCDC47, CCDC71L, CCDC86, CCDC90B, CCDC91, CCL2, CCL21, CCN1, CCN2, CCNB1IP1, CCNJ, CCNL1, CCRL2, CCSER2, CCT2, CCT3, CCT4, CCT5, CCT6A, CCT7, CCT8, CD14, CD151, CD163, CD164, CD226, CD248, CD276, CD2BP2, CD300E, CD44, CD55, CD58, CD59, CD63, CD79A, CDC37, CDC37L1, CDC42EP3, CDH2, CDK13, CDK2AP2, CDK4, CDK5R1, CDK6, CDK8, CDKL5, CDKN1A, CDO1, CDR2, CDR2L, CDV3, CEBPG, CEBPZ, CEMIP2, CENPN, CEP170B, CES2, CFL2, CHAC1, CHAC2, CHCHD10, CHCHD4, CHCHD5, CHD1, CHD1L, CHD7, CHI3L1, CHMP1B, CHMP4B, CHORDC1, CHP1, CHPF2, CHRD, CHRDL2, CHST1, CHST15, CHST3, CHST7, CHSY1, CHSY3, CHUK, CIAO2B, CIAPIN1, CIC, CIP2A, CISH, CITED2, CKAP4, CKAP5, CKS2, CLCF1, CLDN12, CLDN9, CLDND1, CLEC16A, CLEC2B, CLIC1, CLIC4, CLIP1, CLN8, CLP1, CLPTM1L, CLTB, CLTC, CMC2, CMIP, CMKLR1, CMTM4, CMTM5, CNBP, CNDP2, CNIH4, CNKSR1, CNKSR2, CNN1, CNN3, CNOT12, CNOT9, CNRIP1, COA7, COL6A1, COL6A2, COL6A3, COLQ, COMP, COMTD1, COP1, COQ10B, CORO1C, CORO6, COX10, COX15, CPAMD8, CPEB4, CPSF3, CR1, CRCP, CREB5, CREM, CRIM1, CRIP2, CRISPLD2, CRK, CRLF1, CRY1, CRYAB, CRYBB3, CSF1, CSF2RB, CSF3R, CSGALNACT2, CSNK1A1, CSPG4, CSRNP1, CSRNP2, CSRP3, CSTF2T, CSTPP1, CTBP2, CTNNA1, CTNNAL1, CTPS1, CTR9, CTSB, CTSG, CTSL, CTTN, CTU1, CTU2, CUL1, CUTC, CX3CL1, CXCL1, CXCL2, CXCR1, CYB5R3, CYCS, CYFIP1, CYLD, CYP1B1, CYP2J2, CYP2R1, CYP4Z1, CYRIA, CYRIB, CYSTM1, DAB2, DAP, DAPK3, DARS1, DAZAP1, DAZAP2, DBN1, DBNL, DCAF13, DCAF4, DCDC2, DCTN5, DDAH2, DDIT3, DDR1, DDX21, DDX24, DDX28, DDX31, DDX42, DDX5, DDX50, DDX52, DDX54, DDX56, DEDD, DEGS1, DENND4A, DENND5A, DENND5B, DEPP1, DERL2, DES, DEXI, DGAT1, DGAT2, DGKD, DGKZ, DHCR24, DHDDS, DHX15, DHX30, DHX32, DHX33, DHX34, DHX37, DIAPH1, DIMT1, DIO2, DKC1, DLG5, DLGAP4, DLK1, DMPK, DMWD, DNAAF2, DNAAF3, DNAJA1, DNAJA2, DNAJA4, DNAJB1, DNAJB11, DNAJB4, DNAJB5, DNAJB9, DNAJC12, DNAJC2, DNAJC21, DNAJC25, DNAJC27, DNAJC30, DNAJC5, DNM1L, DNMBP, DNTTIP2, DOC2A, DOK7, DOT1L, DPEP2, DPH2, DPH3, DPM2, DRAM1, DSEL, DTX1, DTX4, DUS1L, DUS3L, DUSP1, DUSP10, DUSP14, DUSP16, DUSP2, DUSP4, DUSP5, DUSP8, DYNLT1, DYNLT3, DYRK1A, DYRK4, E2F3, E2F4, E2F6, EAF1, EAF2, EBF4, ECE1, EDC4, EEF1A2, EEF1D, EEF2KMT, EEIG1, EEPD1, EFEMP2, EFR3A, EGLN1, EGLN3, EGR1, EGR2, EGR3, EHD1, EID2, EIF1, EIF1AD, EIF2AK3, EIF2B4, EIF2S1, EIF2S2, EIF3B, EIF3J, EIF3M, EIF4A1, EIF4A3, EIF4E, EIF4G2, EIF5, EIF5B, ELAC1, ELK1, ELMOD1, ELN, ELOC, ELOVL5, EMC8, EMG1, EMILIN1, EMP1, EMP3, ENAH, ENDOD1, ENG, ENO1, ENPEP, ENSA, ENTPD4, EOGT, EPHA2, EPM2AIP1, EPN1, EPS15L1, ERFE, ERLIN1, ERO1A, ERP44, ERRFI1, ERVK3-1, ESYT2, ESYT3, ETF1, ETS1, ETS2, ETV5, EWSR1, EXOC2, EXT1, EZH2, EZR, FABP5, FADS1, FADS3, FAM110B, FAM124B, FAM131A, FAM13A, FAM13B, FAM168B, FAM174A, FAM174C, FAM177A1, FAM20A, FAM20B, FAM20C, FAM219A, FAM222A, FAM222B, FAM241A, FARSA, FARSB, FASN, FASTKD2, FASTKD5, FAT2, FBH1, FBLIM1, FBRSL1, FBXO10, FBXO27, FBXO3, FBXO34, FBXO45, FBXW5, FBXW7, FCGR2A, FCN3, FDX1, FDXACB1, FEM1B, FERMT2, FFAR2, FGF6, FGF9, FGFR1, FGR, FHL2, FICD, FIGNL2, FIP1L1, FITM2, FJX1, FKBP10, FKBP14, FKBP1A, FKBP4, FKRP, FLI1, FLII, FLNA, FLNB, FLNC, FLRT2, FLRT3, FMNL2, FNBP1, FNDC3B, FNDC4, FNIP1, FNIP2, FOSL1, FOXK2, FOXO1, FOXO6, FPR1, FRMD3, FRMD8, FSAF1, FSD1L, FSIP1, FSTL3, FTL, FTSJ1, FUBP1, FUNDC2, FYRD1, FYTTD1, FZD10, FZD8, G0S2, G3BP2, GABARAPL1, GABPB1, GABRE, GADD45A, GADD45B, GALE, GALNT16, GALNT2, GANC, GAPVD1, GAREM1, GART, GAS7, GATAD2A, GBE1, GCNA, GCNT2, GCSAM, GDI2, GEM, GEMIN2, GFOD2, GFPT2, GGA3, GGPS1, GIMAP4, GIMAP7, GIMAP8, GIT1, GJA1, GK, GLIS2, GLIS3, GLRX2, GLRX3, GMFB, GNA13, GNAS, GNG12, GNG5, GNL2, GNL3, GNL3L, GNPDA1, GOLIM4, GOLT1B, GON7, GORAB, GOSR1, GPA33, GPAA1, GPAT3, GPATCH11, GPATCH4, GPN2, GPR153, GPR179, GPSM1, GPSM2, GPX3, GRAMD2B, GRHL1, GRK4, GRK5, GRPEL1, GRWD1, GSDME, GSK3A, GSPT1, GSTO1, GSTP1, GTF2E2, GTF3C1, GTF3C2, GTPBP1, GTPBP4, GYG1, GZF1, H1-10, H2AX, H2BC21, H3-3B, HABP2, HACD1, HACD3, HAPLN3, HAT1, HBEGF, HCK, HDAC2, HDAC5, HDAC9, HEATR1, HELB, HEPHL1, HERC4, HES1, HES4, HEXB, HEY1, HEYL, HHATL, HIC2, HIF1A, HIGD1A, HILPDA, HIPK2, HIVEP3, HK2, HLX, HM13, HMGA1, HMGXB3, HNRNPA0, HNRNPA2B1, HNRNPA3, HNRNPAB, HNRNPC, HNRNPDL, HNRNPH1, HNRNPH3, HNRNPR, HNRNPU, HOGA1, HOMER1, HOMER2, HOOK2, HP, HPCAL1, HPCAL4, HPRT1, HPS3, HR, HRH1, HS3ST1, HSF1, HSP90AA1, HSP90AB1, HSPA12A, HSPA13, HSPA1A, HSPA1B, HSPA4, HSPA5, HSPA8, HSPA9, HSPB1, HSPB7, HSPB8, HSPD1, HSPE1, HSPH1, HTRA3, HYOU1, HYPK, IAH1, IARS1, IBTK, ICAM1, ICMT, IDH3A, IDI1, IER2, IER3, IER5, IFFO1, IFI16, IFITM2, IFITM3, IFNAR1, IFNGR1, IFRD1, IGF2, IGF2BP2, IGFBP4, IL12RB2, IL18, IL1R1, IL22RA1, IL31RA, IL36R, IL3RA, IL4R, IL6R, ILF2, ILF3, IMP4, IMPDH1, IMPDH2, INAFM2, INIP, INPP1, INPP4B, INPP5F, INSIG1, INTS12, INTS6, IPMK, IPO8, IQCB1, IQGAP1, IRAK1, IRF1, IRF2BPL, IRS2, ISOC1, ISOC2, IST1, ITGA5, ITGA7, ITGAE, ITGAV, ITGAX, ITGB1, ITGB3, ITIH3, ITIH4, ITPA, ITPK1, ITPKC, ITPRIP, IVNS1ABP, IWS1, JADE1, JAGN1, JAK2, JAK3, JDP2, JMJD1C, JMJD6, JOSD1, JPT2, JUN, JUNB, JUND, KATNA1, KATNBL1, KBTBD8, KCNB1, KCNC4, KCNJ11, KCNJ15, KCNJ5, KCNK5, KCNN4, KCNQ4, KCP, KCTD1, KCTD15, KCTD2, KCTD5, KCTD6, KDELR2, KDELR3, KDM5C, KDR, KDSR, KIAA0040, KIAA0513, KIAA1191, KIAA1671, KIAA1755, KIF21A, KLF11, KLF14, KLF4, KLF5, KLF6, KLHL18, KLHL25, KLHL29, KLHL34, KLHL40, KLHL41, KPNA1, KPNA2, KPNB1, KRABD3, KRT80, KRTAP5-1, LAMA5, LAMB1, LAMB3, LAMC1, LAMTOR4, LAP3, LARGE1, LARP1B, LARP4, LATS2, LBP, LBR, LCAT, LCLAT1, LCMT2, LDLRAD3, LEMD3, LENG1, LETM1, LETM2, LFNG, LIF, LIG3, LIMA1, LIMS1, LIPG, LITAF, LMCD1, LMNA, LMNB1, LMNB2, LMO7, LMOD2, LNX2, LONRF3, LOXL2, LPAR1, LPGAT1, LRFN4, LRIF1, LRP12, LRP2BP, LRP3, LRPAP1, LRR1, LRRC1, LRRC4, LRRC41, LRRC52, LRRC59, LRRC75A, LRRC8B, LRRFIP1, LRRFIP2, LRSAM1, LSG1, LSM1, LSM7, LTBR, LTV1, LYAR, LYPLAL1, LYSET, LYSMD2, LYSMD3, MACF1, MACROH2A1, MACROH2A2, MAD2L1BP, MAEA, MAF1, MAFA, MAFB, MAFF, MAFG, MAFK, MAGT1, MAK16, MAN1A1, MAN2A1, MANBAL, MAP1LC3B, MAP1LC3C, MAP2K1, MAP2K3, MAP3K14, MAP3K7CL, MAP3K8, MAP3K9, MAP7D3, MAPK1IP1L, MAPK6, MAPK7, MAPK8IP1, MAPK8IP3, MAPKAPK2, MAPKAPK3, MAPRE1, MAPRE2, MARCHF3, MARCHF5, MARK1, MARS2, MAST2, MAST4, MAT2A, MBD3, MBNL2, MBTPS1, MCF2L2, MCMBP, MCOLN3, MED10, MED20, MED22, MED27, MED6, MED9, MEDAG, MEIS2, MEMO1, MEOX1, MEST, METRN, METRNL, METTL1, METTL22, MFAP1, MFGE8, MFHAS1, MFSD12, MGST1, MGST3, MIB1, MICALL2, MID1IP1, MIDN, MIEF1, MIEF2, MIMS1, MIS12, MIX23, MKNK2, MKRN2, MLLT11, MMADHC, MMP25, MNDA, MOAP1, MOB1A, MORF4L2, MPDU1, MPHOSPH10, MPHOSPH6, MPP3, MPRIP, MPV17, MPV17L2, MPZL2, MRAS, MRFAP1, MRM1, MRPL14, MRPL17, MRPL3, MRPL32, MRPL35, MRPL47, MRPL50, MRPS18A, MRPS7, MRTO4, MSANTD4, MSC, MSL3, MSN, MT1A, MT1M, MTERF3, MTHFD1L, MTHFD2L, MTPAP, MTPN, MTRFR, MTRR, MUL1, MUSTN1, MXD1, MYADM, MYADML2, MYBPH, MYC, MYF6, MYH15, MYH9, MYL12A, MYO18A, MYO18B, MYO19, MYO1C, MYO7B, MYO9A, MYO9B, MYOD1, MYOF, MYOG, MYOM2, MYOM3, MYOT, MYPN, N4BP2L2, NAA15, NAA25, NAA38, NAA50, NAB2, NABP1, NACC1, NADK, NAIF1, NANOS1, NANP, NAP1L5, NAPG, NARS1, NAT10, NAT9, NATD1, NCBP2, NCBP3, NCEH1, NCF2, NCK1, NCKAP1, NCOA1, NCOA5, NCS1, NDEL1, NDRG1, NDUFAF4, NDUFAF8, NECTIN2, NEDD4, NEIL2, NENF, NES, NET1, NEU1, NEXN, NFAT5, NFIL3, NFKB2, NFKBIZ, NFX1, NFYA, NGDN, NGF, NGFR, NHERF2, NIBAN2, NIFK, NIP7, NIPA2, NKD2, NKRF, NKX3-1, NLE1, NMD3, NME1, NME2, NMT1, NNMT, NOAZFP, NOB1, NOC3L, NOCT, NOL10, NOL11, NOLC1, NOM1, NOP14, NOP16, NOP56, NOP58, NOPCHAP1, NPAS2, NPC1, NPDC1, NPIPB3, NPIPB4, NPIPB5, NPLOC4, NPM1, NPM3, NPTX2, NR4A1, NR4A2, NR4A3, NRAP, NRARP, NRBF2, NRBP1, NRG2, NRP1, NRXN2, NSMCE3, NSMCE4A, NSRP1, NSUN4, NT5DC3, NTN4, NTPCR, NUCLEOLIN, NUDT13, NUDT4, NUDT4B, NUFIP2, NUP188, NUP35, NUP50, NUP88, NUTF2, NXF1, NXN, NXT1, OAZ1, ODC1, OGFOD1, OPA3, OPN1SW, ORAI1, ORAI2, OSBPL2, OSBPL6, OSBPL8, OSBPL9, OSER1, OSGEP, OSMR, OSTC, OTUD6B, OTUD7B, P2RX5, P2RY2, P3H3, P4HA1, P4HA2, PACRG, PACSIN3, PAFAH1B2, PAICS, PAK1IP1, PAK2, PALLD, PANX1, PAPOLA, PAQR9, PARD3, PBDC1, PCDH18, PCDH9, PCGF5, PCNT, PCSK6, PDCD10, PDCD11, PDCD2, PDCD7, PDE10A, PDE12, PDE4B, PDE4D, PDE7A, PDE8A, PDGFA, PDGFB, PDIA3, PDK4, PDLIM3, PDLIM4, PDLIM5, PDSS1, PDXK, PEA15, PEDS1, PEF1, PELO, PES1, PEX5L, PFDN2, PFN1, PFN2, PGAM1, PGAM5, PHACTR4, PHB1, PHC2, PHF1, PHF13, PHF5A, PHLDA1, PHLDA3, PHTF1, PHYKPL, PI4K2A, PI4K2B, PI4KB, PICALM, PIEZO1, PIGW, PIK3R1, PIM1, PINX1, PIP5K1A, PISD, PITPNA, PITPNB, PITPNC1, PJA2, PKDCC, PKIA, PKIG, PKMYT1, PKN3, PKNOX1, PKNOX2, PLA2G15, PLA2G2A, PLAA, PLAU, PLAUR, PLB1, PLCXD2, PLEKHA1, PLEKHA6, PLEKHB2, PLEKHF2, PLEKHG1, PLEKHG2, PLEKHM1, PLEKHO1, PLEKHO2, PLIN2, PLIN3, PLK2, PLK3, PLPP1, PLPP3, PLSCR1, PLXNA1, PLXNA2, PLXNA3, PMM2, PMP22, PNN, PNO1, PNP, PNPLA2, PNPLA8, PNRC2, POGK, POGLUT1, POLE4, POLR1A, POLR1B, POLR1C, POLR1F, POLR1G, POLR2A, POLR2E, POLR2H, POLR2L, POLR2M, POLR3A, POLR3D, POLR3E, POP1, POR, POU3F1, PPAN, PPARD, PPARGC1A, PPAT, PPFIA4, PPIA, PPID, PPIF, PPIL1, PPIL4, PPM1B, PPM1D, PPME1, PPP1R10, PPP1R12C, PPP1R13L, PPP1R14A, PPP1R15A, PPP1R18, PPP1R27, PPP1R3D, PPP1R3F, PPP2CA, PPP2CB, PPP2R1B, PPP2R5A, PPP3R1, PPP4R1, PPP4R2, PPP4R3A, PPP5C, PPP6R1, PPRC1, PPTC7, PRAG1, PRCC, PRDM15, PRDM2, PRDX1, PRELID1, PRELID3B, PREPL, PRG4, PRKAB1, PRKAG2, PRKCA, PRKG1, PRMT3, PRMT6, PRNP, PROCR, PRPF19, PRPF4, PRPS1, PRRT4, PRUNE2, PSMA3, PSMA5, PSMB1, PSMB4, PSMC4, PSMC6, PSMD11, PSMD12, PSMD3, PSMD6, PSME2, PSME3, PSME4, PSMG1, PSMG3, PSPC1, PTDSS1, PTGER3, PTGFR, PTGIR, PTMA, PTMS, PTPDC1, PTPN1, PTPN2, PTPN21, PTPN9, PTPRE, PTPRJ, PTRH2, PTTG1IP, PTX3, PUM3, PURB, PUS1, PUS3, PUS7, PVR, PWWP2B, PXDC1, PXYLP1, PYDC1, PYGL, QKI, QSOX2, QTRT2, RAB11A, RAB11FIP3, RAB15, RAB17, RAB18, RAB1A, RAB21, RAB35, RAB3IP, RAB5C, RABGGTB, RABL6, RAD23B, RAI2, RAMP3, RAN, RANBP1, RANBP2, RANBP6, RANGAP1, RAP1A, RAP1B, RAP1GAP2, RAP1GDS1, RAPGEF2, RAPGEF4, RARA, RARRES1, RARS1, RASGEF1B, RASL11B, RASSF5, RASSF8, RBBP8, RBM10, RBM12, RBM12B, RBM14, RBM15, RBM15B, RBM18, RBM20, RBM39, RBM7, RBM8A, RBMX, RCAN1, RCC2, RCHY1, RCL1, RCN1, RDH10, RDH14, REEP5, RELB, RELL1, RELT, RETREG1, REX1BD, REXO2, RFLNB, RGS16, RGS6, RHBDF1, RHEB, RHOBTB2, RHOC, RHOG, RHOU, RICTOR, RIF1, RIMKLB, RIMS4, RIOK1, RIOK2, RIOX2, RIPOR2, RLF, RMC1, RNASEH1, RND3, RNF10, RNF103, RNF114, RNF115, RNF122, RNF128, RNF139, RNF144B, RNF145, RNF146, RNF149, RNF34, RNF4, RNF6, ROM1, RPF1, RPF2, RPL22L1, RPL36A, RPL36AL, RPL7L1, RPN2, RPRD1B, RPS27L, RPS6KL1, RRAD, RRAGC, RRAS2, RRBP1, RRN3, RRP12, RRP1B, RRP7A, RRP9, RRS1, RSL1D1, RSL24D1, RSPO3, RSRC2, RTCB, RTL6, RTL8B, RTN3, RUBCN, RUBCNL, RUFY3, RUNX1, RUSC2, RXRG, RYBP, S100A11, S100A16, S100A2, S100A8, S100A9, S100PBP, S1PR2, S1PR3, S1PR4, SACK1G, SACM1L, SAMD10, SAMD4A, SAMD4B, SAR1A, SAT1, SBDS, SBF1, SBK3, SBNO2, SCAF1, SCD, SCFD1, SCHIP1, SCN3B, SCN5A, SCO1, SCRIB, SCX, SCYL2, SDAD1, SDC4, SDCBP, SEC13, SEC22B, SEC23B, SEC24A, SEC24D, SEC31A, SEC61A1, SEC61B, SEC62, SEH1L, SEL1L2, SELENOI, SELENOK, SELENON, SELENOS, SELENOT, SELL, SELP, SEMA3C, SENP3, SEPHS2, SEPTIN9, SERPINA1, SERPINA3, SERPINB1, SERPINB8, SERPINB9, SERTAD1, SERTAD3, SESN2, SET, SETD4, SETDB2, SF1, SFMBT1, SFPQ, SFXN5, SGK1, SGMS2, SH2B3, SH2D5, SH3BP5, SH3D19, SH3RF1, SHB, SHC1, SHLD3, SHQ1, SIK1, SIK2, SIK3, SIKE1, SIPA1L2, SIPA1L3, SIRAL1, SIRT1, SKIC8, SLAIN2, SLC11A1, SLC12A4, SLC14A1, SLC15A4, SLC16A1, SLC16A5, SLC16A6, SLC16A9, SLC17A5, SLC19A2, SLC22A5, SLC25A16, SLC25A19, SLC25A22, SLC25A24, SLC25A30, SLC25A44, SLC25A5, SLC27A4, SLC2A8, SLC2A9, SLC31A1, SLC35B4, SLC35F2, SLC35F5, SLC35F6, SLC35G2, SLC36A1, SLC37A1, SLC38A1, SLC39A10, SLC39A14, SLC39A3, SLC39A7, SLC3A2, SLC45A4, SLC4A4, SLC50A1, SLC5A3, SLC5A6, SLC66A1, SLC66A2, SLC6A8, SLC7A1, SLC7A5, SLC9A1, SLC9B2, SLCO2A1, SLCO4C1, SLCO5A1, SLIRP, SLK, SLMAP, SLN, SMAD1, SMAD3, SMAP2, SMARCA4, SMARCB1, SMARCD1, SMC5, SMCO4, SMG1, SMG5, SMG9, SMIM11, SMIM12, SMIM29, SMNDC1, SMPDL3A, SMPX, SMS, SMTNL2, SMYD5, SNN, SNORC, SNRK, SNRPA1, SNRPB, SNRPB2, SNRPD1, SNRPE, SNRPF, SNTA1, SNU13, SNW1, SNX11, SNX25, SNX6, SOAT1, SOCS1, SOCS3, SOCS6, SOCS7, SOD1, SORBS2, SORT1, SOX18, SOX4, SOX8, SOX9, SPAG5, SPAG9, SPART, SPCS3, SPECC1, SPEN, SPHK1, SPINDOC, SPIRE1, SPMIP1, SPOCK1, SPON1, SPPL2A, SPRED1, SPRY1, SPRY3, SPSB2, SPTAN1, SPTLC2, SPTSSA, SQSTM1, SREBF2, SRGAP1, SRM, SRP19, SRP72, SRPK1, SRPK2, SRPRB, SRPX, SRSF1, SRSF10, SRSF2, SRSF3, SRSF4, SRSF5, SRSF6, SRSF7, SRSF8, SRXN1, SS18, SS18L1, SSB, SSBP4, SSH1, SSNA1, SSUH2, SSX2IP, ST3GAL1, ST3GAL5, ST6GALNAC4, ST7L, ST8SIA2, ST8SIA4, STAC, STAM, STARD8, STAU1, STC1, STC2, STEAP1, STEAP4, STIP1, STK17A, STK17B, STK25, STK40, STOM, STRAP, STRIP2, STRN, STRN3, STRN4, STX12, STX18, STX3, STX5, STXBP2, SUB1, SUGP2, SUN2, SUSD6, SUV39H2, SYNCRIP, SYNJ2, SYNPO2, SYT7, TADA2A, TAF1D, TAF5L, TAF7, TAF9, TAGLN2, TASOR2, TATDN1, TAX1BP1, TBC1D15, TBC1D22B, TBCA, TBCD, TBL2, TBX1, TBX3, TCAF2, TCAP, TCF12, TCF7L1, TCIM, TCP1, TDG, TDP1, TDRD10, TDRD3, TEAD3, TEAD4, TEK, TENT4A, TEP1, TERF2, TERF2IP, TFE3, TFG, TFPI, TGFB1, TGFB2, TGFB3, TGFBR1, TGIF1, TGM2, THAP12, THBD, THBS1, THBS2, THOC6, THPO, THUMPD3, TIAM2, TIGD5, TIMCC, TIMM10B, TIMM17A, TIMM22, TIMM8A, TIMM9, TIMP1, TIMP3, TINAGL1, TIPRL, TJP1, TKT, TLE3, TLE4, TM2D2, TM4SF1, TM4SF19, TM9SF3, TMA16, TMC6, TMCC1, TMEM100, TMEM108, TMEM11, TMEM158, TMEM161B, TMEM165, TMEM167B, TMEM181, TMEM183A, TMEM191B, TMEM214, TMEM216, TMEM233, TMEM248, TMEM259, TMEM263, TMEM38B, TMEM40, TMEM43, TMEM50A, TMEM60, TMEM63B, TMEM87A, TMOD1, TMSB10, TMSB4X, TMT1B, TMX2, TNC, TNFAIP3, TNFAIP6, TNFRSF10B, TNFRSF12A, TNFRSF1A, TNFRSF1B, TNFSF10, TNFSF14, TNPO1, TOB1, TOLLIP, TOMM22, TOMM34, TOMM40, TOMM5, TOMM70, TOP1, TOR3A, TP53, TP53BP2, TP53INP2, TP53RK, TPD52L1, TPM4, TRA2A, TRA2B, TRAF2, TRAF3, TRAF5, TRAF6, TRAF7, TRAFD1, TRAM2, TRAPPC2B, TRAPPC4, TRIB2, TRIM27, TRIM35, TRIM38, TRIM4, TRIM54, TRIM55, TRIM8, TRIM9, TRIOBP, TRMT10C, TRMT5, TRMT61A, TRMU, TRNT1, TRPM7, TRPV2, TSC22D2, TSLIG3A, TSNAX, TSSC4, TTC19, TTC9, TTF2, TTL, TTYH3, TUBA1B, TUBA1C, TUBB, TUBB2A, TUBB4B, TUBB6, TUBG1, TUBG2, TVP23B, TWF1, TWF2, TWNK, TXNDC11, TXNIP, TXNL4B, TYW5, UBA2, UBA52, UBAC2, UBALD1, UBAP2L, UBASH3B, UBE2A, UBE2D3, UBE2E2, UBE2G2, UBE2J1, UBE2N, UBE2Q1, UBE2Q2, UBE2QL1, UBE2R2, UBE2W, UBE2Z, UBIAD1, UBLCP1, UBOX5, UBP1, UBQLN1, UBR7, UBXN2A, UBXN4, UCK2, UCN, UGCG, UGDH, UGGT1, UIMC1, UPP1, UQCC4, URB1, URB2, URGCP, USB1, USP12, USP2, USP28, USP47, USP54, USPL1, UTP11, UTP14A, UTP15, UTP18, UTP25, UTP3, UTP4, UXS1, VAMP5, VAPA, VARS1, VASN, VAV1, VAV2, VCAM1, VCAN, VCF1, VCL, VCP, VDR, VEGFA, VGLL2, VGLL3, VGLL4, VLDLR, VMP1, VPS26C, VPS37A, VPS54, VPS72, VWA1, VWCE, WBP2, WDR1, WDR12, WDR17, WDR20, WDR3, WDR36, WDR37, WDR4, WDR43, WDR44, WDR45B, WDR46, WDR53, WDR55, WDR74, WDR82, WEE1, WHAMM, WIPF3, WIPI1, WNT11, WNT9A, WTAP, XBP1, XIAP, XIRP1, XIRP2, XPO5, XPO6, YAF2, YARS1, YEATS2, YKT6, YRDC, YTHDF1, YTHDF2, YWHAG, YWHAH, YWHAQ, YWHAZ, ZBED4, ZBED5, ZBTB2, ZBTB21, ZBTB43, ZBTB47, ZBTB49, ZC3H12A, ZC3H15, ZC3H3, ZC3H8, ZCCHC10, ZCCHC2, ZCCHC7, ZDHHC13, ZDHHC17, ZDHHC18, ZDHHC23, ZDHHC5, ZDHHC6, ZDHHC9, ZFAT, ZFHX3, ZFP36, ZFP36L1, ZKSCAN1, ZMAT2, ZMAT3, ZMIZ1, ZMIZ2, ZMYM5, ZNF121, ZNF141, ZNF146, ZNF181, ZNF202, ZNF207, ZNF239, ZNF274, ZNF280C, ZNF281, ZNF317, ZNF326, ZNF35, ZNF354A, ZNF367, ZNF385B, ZNF385D, ZNF408, ZNF470, ZNF473, ZNF485, ZNF513, ZNF518B, ZNF540, ZNF550, ZNF579, ZNF584, ZNF586, ZNF587, ZNF598, ZNF629, ZNF655, ZNF672, ZNF689, ZNF697, ZNF706, ZNF747, ZNF774, ZNF778, ZNF787, ZNF79, ZNF821, ZNFX1, ZNRF3, ZPR1, ZSCAN29, ZSWIM6, ZUP1, ZYX
Column: 44319_2024_299_MOESM4_ESM.xlsx-Dataset_EV2-UP_DEGs

Paper: PMC11624283 (part 1 of 4)
